Paper: PMC11574270
Gene lists read by software from the paper's tables and supplementary files (Rummagene). Names were converted to human gene symbols, whatever the organism studied; row order is not kept.

Column: 41467_2024_54420_MOESM1_ESM.pdf-0-Antigen
Genes (9): CD4, CD69, CXCL13, ENTPD1, IL7R, ITGAE, KLRC1, KLRD1, PTPRC

Column: 41467_2024_54420_MOESM1_ESM.pdf-1-Antigen
Genes (7): CCR7, CD4, CD69, ENTPD1, ITGAE, KLRC1, PTPRC
